Paper: PMC2694576
Gene lists read by software from the paper's tables and supplementary files (Rummagene). Names were converted to human gene symbols, whatever the organism studied; row order is not kept.

Column: v1.xml-Table_1-Protein; v1.xml-Table_2-Protein
Genes (12): FKBP14, FKBP1A, FKBP8, FKBP2, FKBP11, FKBP10, FKBP9, FKBP6, FKBP4, FKBP3, FKBP7, FKBP5
